Gene lists read by software from the paper's tables and supplementary files (Rummagene). Names were converted to human gene symbols, whatever the organism studied; row order is not kept.

Genes (125): ACTB AGO1 AGO2 AGO4 AGT ALKBH1 ALKBH3 ALKBH5 BTRC CAPRIN1 CBLL1 CCND1 CD44 CDH1 CELF2 CPEB1 CPEB2 CPEB3 CPEB4 CPSF2 CPSF6 CSDE1 CTNNB1 CUL1 CYFIP2 DDX3X DDX6 DHX9 DICER1 EIF4A1 ELAVL1 ELAVL2 ELAVL4 FAM120A FMR1 FTO FUBP1 FUS FXR1 FXR2 G3BP1 G3BP2 GLI1 HMGA1 HMGA2 HNF4A HNRNPA1 HNRNPA2B1 HNRNPA3 HNRNPAB HNRNPC HNRNPD HNRNPDL HNRNPF HNRNPK HNRNPL HNRNPM HNRNPR HNRNPU HOXA9 IGF2 IGF2BP1 IGF2BP2 IGF2BP3 ILF2 ILF3 INS KCNF1 KIF11 L1TD1 LARP7 LIN28A LIN28B LRPPRC MAPK4 MATR3 METTL14 METTL16 METTL3 METTL5 MEX3A MITF MKRN1 MOV10 MYC PABPC1 PABPN1 PCBP2 PRRC2A PTBP1 PTBP2 PTEN PUM2 QKI RBM15 RBM15B RBMX RC3H1 RC3H2 RPH3AL SERBP1 SRSF1 SRSF3 STAU1 STAU2 SYNCRIP TIAL1 TP53 TRIM71 TUT4 U2AF2 UPF1 USP10 VIRMA WTAP XRN2 YBX1 YBX3 YTHDC1 YTHDC2 YTHDF1 YTHDF2 YTHDF3 ZC3H13 ZCCHC4
Column: 12672_2025_2077_MOESM1_ESM.docx-7-Interacting_Proteins

Genes (126): AKT1 ANLN AURKA AXIN1 BCL9L BIRC2 BTF3 CALN1 CBX8 CDK9 CDKN1A CELF1 CEP250 CHD4 CIT CLSPN CPSF1 CPSF3 CPSF4 CPSF7 CROCC DDX18 DDX5 DGCR8 DND1 DNMT3B ECT2 EGFR EIF3C EIF3F EIF3H EIF4A2 EIF4A3 EIF4E EIF4G2 EZH2 FAM107B FASTK FBXO32 FOXM1 GAPDH GRSF1 GSPT2 IGF1R IGF2BP1 IGF2R IGFBP1 IMPDH2 IPO13 KHSRP KIF14 KIF20A KIF23 LARP1 LSM14B LYPD1 MCRIP2 MEPCE METAP2 METTL4 MKRN2 MMP10 MRPS22 MRPS27 MRPS28 MRPS34 MRPS7 MSI1 MSI2 MYCN MYO5A NANOG NCBP3 NEK2 NOP56 NSUN2 NUDT21 ODC1 PABPC4 PARP12 PCBP1 PCIF1 PCSK4 PHB1 POU5F1 PRC1 PTPRA PUM1 R3HDM1 RBM39 RBM47 RBMS2 RO60 RPS2 RTL10 SINHCAF SKP1 SNRPA SOCS2 SOX2 SRP54 SRSF10 SRSF7 SSB TARDBP TCF7L2 TDRKH TERF1 TIA1 TIMELESS TMPO TNRC6C TOPBP1 TRIB1 TRIM25 TRIM28 TSLIG3A TUT7 UBE2S UPF2 VRK1 WNT16 ZBTB17 ZCCHC3 ZFP36 ZFR
Column: 12672_2025_2077_MOESM1_ESM.docx-7-Interacting_Proteins_1

Genes (126): AFP AKAP10 AKIRIN2 ANXA4 ARID3A ARID3B ASB2 BAG3 BIN1 BIRC5 BMI1 BRD7 CBX6 CCDC8 CDK2 CHD3 CHMP4C CLEC14A CNOT1 CUL7 DAP3 DDX1 DROSHA DUX4 E2F1 EIF3B EIF4ENIF1 EIF4G1 ELAVL3 FUBP3 GAP43 GAS1 GLCE GRB2 H2BC3 HDAC5 HECTD1 HEXIM1 HNRNPH1 HNRNPH2 HOXB9 IFI16 IFIT1 IGDCC3 IGF2BP1 ITFG1 IVNS1ABP KCNG1 KCTD10 KHDRBS1 KHDRBS2 KIF18A KRAS LAMTOR5 LARP1B LARP4 LRRC59 LRRK2 LSM14A MAT2A MBNL3 MCU MEIOC METTL13 MEX3C MPHOSPH6 MRPS23 MTF1 NEK4 NFX1 NONO NOP2 NPM1 NR2C2 NTN1 NUCLEOLIN NXF1 OBSL1 PAGE4 PLEKHA4 PLEKHA7 PTBP3 RANBP1 RBFOX2 RBM14 RBM45 RBMY1A1 RDM1 RECQL4 REST RICTOR RIDA RRM2 SALL4 SATB1 SEC62 SFPQ SLC25A16 SNAI1 SND1 SNRPB SOD3 SQSTM1 SRC STRBP TET1 TLE4 TNKS2 TNRC6A TNRC6B TOP2A TRA2A TRIM31 TRMT112 TUSC3 TYR USP14 WNT9A WWOX WWP2 YWHAG ZC3H18 ZEB1 ZMYM1 ZNF607 ZNF746
Column: 12672_2025_2077_MOESM1_ESM.docx-7-Interacting_Proteins_2

Genes (126): A1CF ADAM19 ADAMTS10 ADAR AHSG ALYREF AMOTL1 ANHX APOH ATXN2 BAIAP2L1 BCL2 BDNF BNIP3 BRCA1 BRCA2 CAMK2A CCK CCNA2 CCNB1 CD274 CDC45 CDH2 CDK1 CDK6 CDKN2A CFL1 CFL2 CWH43 DAZAP1 DAZL DCST1 DDX21 DNMT3A DPPA4 DTL EFTUD2 EIF4B EXO1 F2 FOXK1 FZD10 GDF3 GDF6 GEMIN5 GRK5 GSK3B GTSF1 HAS2 HBE1 HDGF HELLS HIF1A HNRNPA0 IFITM1 IGF2BP1 IGFBP2 IGFBP3 IGFBPL1 KLHL20 LARP4B LARP6 LEF1 LHPP LSM12 MAGEA4 MBNL1 MEX3B MKI67 MMUT MRPS10 MTCH2 NFKB1 NKAP NOP58 NSUN5 PATL1 PBK PEG10 PENK PHLPP2 PHOSPHO1 PIWIL4 PNMA2 PRDX1 PRDX2 PRKN PRMT1 PRRC2C PSPC1 PTCD3 PUM3 PUS1 RBM38 RBM4 RBM41 RBM42 RBM8A RBMS1 RBPMS2 RPL5 RRM1 SAFB SEMA3A SGPP2 SIRT1 SNRPC SOX4 SRP68 STAT3 TGFBR2 TNF TNFRSF21 TRMT6 TRMT61A TRMT61B TSC1 UHRF1 WDR4 XPO5 XRN1 YAP1 YBX2 ZDHHC19 ZNF217 ZP4
Column: 12672_2025_2077_MOESM1_ESM.docx-7-Interacting_Proteins_3

Genes (125): ADAMTS9 AGO1 AGO2 AKAP12 ALKBH1 ALKBH5 ARAP1 AURKA BTRC C2CD4A C2CD4B CAMK1D CAPN10 CAVIN1 CBLL1 CDC123 CDKAL1 CDKN2A CDKN2B CNOT1 CTCF DDX11 DDX3X DDX5 DHX9 DICER1 E2F6 EGFR ELAVL1 ELAVL2 EZH2 FAM120A FHL2 FMR1 FTO G3BP1 G3BP2 GCKR HDGF HHEX HIF1A HMGA1 HMGA2 HNF1B HNRNPA1 HNRNPA2B1 HNRNPC HNRNPD HNRNPF HNRNPH1 HNRNPK HNRNPL HNRNPU IGF2 IGF2BP1 IGF2BP2 IGF2BP3 ILF3 INS INS-IGF2 IRS1 JAZF1 KCNJ11 KCNQ1 KIF11 LAMC1 LARP4B LARP7 LDHA LIN28A LIN28B LRPPRC MAPDA MATR3 MEPCE METTL14 METTL16 METTL3 METTL5 MTNR1B MTOR MYC NNMT NOTCH2 NRARP PABPC1 PCBP1 PCSK4 PPARG PRRC2A PTBP1 QKI RAB5A RALY RBM15 RBM15B RBM3 RBM47 RBMS2 RBMX RC3H1 RC3H2 SLC30A8 SOX2 SRSF1 STAU1 SYNCRIP TCF7L2 TNF TP53INP1 TSPAN8 USP10 VIRMA WFS1 WTAP YBX1 YTHDC1 YTHDC2 YTHDF1 YTHDF2 YTHDF3 ZBED3 ZC3H13 ZCCHC4 ZFAND6
Column: 12672_2025_2077_MOESM1_ESM.docx-7-Interacting_Proteins_4

Genes (126): ACY1 ADAM30 ADAM9 ADCY5 AGMO AGO4 AKT1 ALDH1A3 ALKBH3 ANK1 ANLN ATF4 BMI1 BTF3 CBX6 CBX8 CCK CELF1 CHUK CLEC14A CPEB4 CPSF1 CPSF2 CPSF3 CPSF4 CPSF6 CPSF7 CTAG1B CTAG2 CTNNB1 CYP11B2 DCTN1 DDX53 DDX6 DGCR8 DGKB DUSP9 ECT2 EIF3H EIF4A3 ESM1 EXT2 FBXW7 FITM1 FOXM1 FUBP3 FXR1 GAPDH GIPR GLIS3 GPC3 HAS2 HMG20A HMMR HNRNPAB HNRNPDL HNRNPM HSPA1A HSPA1B IGF1R IGF2BP2 IGFBP2 ILF2 IMP3 INSR KEAP1 KIF14 KIF20A KIF23 KLF14 KLHDC9 LAMB1 LARP1 LARP6 LGR5 LSM14A LYPLAL1 LYRM1 MAGEA3 MC4R METTL13 METTL4 MKRN1 MOV10 MRPL58 MRPS34 NDUFS3 NKX6-3 NPM1 NSUN2 NUDT21 PA2G4 PABPN1 PAIP1 PCBP2 PHB1 PRC1 PRDX2 PRDX3 PUM2 RBM39 RBMS1 RBPMS RNF4 RNF6 S100A10 SHBG SLC2A1 SLC35D3 SP6 SRSF3 STAU2 STXBP5 THADA TIAL1 TNRC6B TNRC6C TP53 TRIM25 TUT4 UPF1 VWA5A XRN2 YBX3 ZFAND3 ZMYM1
Column: 12672_2025_2077_MOESM1_ESM.docx-7-Interacting_Proteins_5

Genes (126): AADAT ABCC8 ACTB ANKHD1 ARID3A ASB2 ATXN2 BAIAP2L1 BCL11A BRD7 CAPRIN1 CCDC8 CCND1 CELF2 CHD3 CILP2 CIT CMTR1 CRACDL CWH43 DDX1 DGKG EIF3B EIF4G2 ENPP1 FAM241A FBXO45 FUS FXR2 GCK GNPDA2 GRB14 GRSF1 HDGFL1 HECTD1 HEXIM1 HINT1 HNF1A HPGD HSPA1L HSPA6 IFI16 IGF1 IGF2BP2 IGF2R IGFBP1 IGFBP3 IPO13 IRS2 ITPK1 KCNF1 KIF18A KNTC1 LAMTOR5 LARP4 LRRK2 LSM14B MASTL MEX3A MIB1 MMUT MTCH2 MYOD1 NANOG NBEAL2 NLRP7 NR2C2 NUP42 PABPC4 PABPC5 PARP12 PATL1 PCIF1 PDE10A PELO PHLPP2 PLEKHA4 PLEKHA7 PRDX1 PRLR PROX1 PTBP3 PTEN PUM1 R3HDML RBFOX2 RBM41 RBM45 RECQL4 RIDA RO60 RRP1B RYBP SERBP1 SLC16A11 SLC25A16 SLC25A37 SLC26A9 SMOX SND1 SOCS2 SPRED2 SPRY2 SRSF10 SSR3 TARDBP TRA2A TRA2B TRIM28 TRIM31 U2AF2 UBE2E2 UBE2O UBE3A UCP1 WWOX WWP2 XRN1 YAP1 YBX2 ZBTB18 ZC3H18 ZC3H7A ZCCHC3 ZEB1 ZNF746
Column: 12672_2025_2077_MOESM1_ESM.docx-7-Interacting_Proteins_6

Genes (125): ACLY ADAM19 ADIPOQ ADRA2A AFF4 ALX4 APOOL ARG2 BRCA2 CCNL1 CD274 CDC6 CDCP1 CDH1 CDH2 CDK1 CDK2 CDK5 CDK6 CENPW CIAO1 CPEB1 CSDE1 DDX21 DDX55 DHX57 DNMT3A DROSHA E2F1 EIF2AK2 EIF3C EIF4ENIF1 ETV5 EWSR1 FAM120C FBL FEN1 FITM2 FOXO3 G6PC2 GATA3 GRB10 GSPT1 GSPT2 HK2 HKDC1 HNRNPH2 HNRNPUL2 HSCB IGF2BP2 IGFBP6 INSIG2 INSRR KCNK16 KIF1B KLHL42 KRAS MAEA MAT2B MBNL3 MCRIP1 MCRIP2 METTL17 MFAP3L MKRN2 MMP9 MRPS2 MSANTD1 MSI1 MSI2 MYCN NAPG NEGR1 NEUROD1 NKAP NOP2 NR6A1 NRAS OR13D1 OSBP2 PABPN1L PAX4 PCSK1 PENK PEX5L PKM PKN2 PLEK2 PLPP1 POU5F1 PTPRD R3HDM1 RETN SCN7A SCN9A SEC62 SECISBP2 SH2B1 SIRT1 SLC17A4 SLC2A2 SLC2A4 SMAD2 SMAD3 SNAI1 SNRNP70 SNRPG SOX4 SRSF7 STAT3 STRAP TAS2R50 TM9SF3 TMBIM1 TMEM158 TMEM163 TMEM18 TNS1 TRMT112 TSC1 UCP2 VAPA ZCCHC9 ZFP36 ZNF217
Column: 12672_2025_2077_MOESM1_ESM.docx-7-Interacting_Proteins_7

Genes (125): ACTB AGO1 AGT ALKBH1 ALKBH3 ALKBH5 ALYREF ANKRD17 ANLN ARF6 ASPM CBLL1 CD274 CD44 CDK1 CDK6 CDYL CNOT1 CPSF6 CPSF7 CTNNB1 DDX5 DEPDC1 DICER1 EEF2 EIF2S3 ELAVL1 ELAVL2 FLT1 FMR1 FTO FUS G3BP1 G3BP2 GPC3 HDGF HDGFL1 HMGA1 HMGA2 HNRNPA1 HNRNPA2B1 HNRNPC HNRNPD HNRNPF HNRNPH1 HNRNPL HNRNPM HNRNPU IGF2 IGF2BP1 IGF2BP2 IGF2BP3 ILF2 INS KIF14 KIF18A KIF20A KIF20B KIF23 KPNA2 L1TD1 LARP7 LIN28A LIN28B LRPPRC LRRC59 LY6K MARCKS MATR3 MEPCE METTL14 METTL16 METTL3 METTL5 MKRN1 MKRN2 MOV10 MYC NFATC3 NONO NPM1 NUDT21 PABPC1 PABPC4 PCBP1 PCSK4 PDK4 PIH1D2 PTBP1 PTGDR PUF60 QKI RACK1 RBM15 RBM15B RBM3 RBM47 RBMS1 RBMX RC3H1 RC3H2 RCC1L RPL37A RPL4 RPL6 RPS20 SNRPB SPOP STAU1 SYNCRIP TOMM34 TP53 TTK USP10 VIRMA VTCN1 WTAP YBX1 YTHDC1 YTHDC2 YTHDF1 YTHDF2 YTHDF3 ZC3H13 ZCCHC4
Column: 12672_2025_2077_MOESM1_ESM.docx-7-Interacting_Proteins_8

Genes (126): AGO2 AGO4 AKT1 APOBEC3D ARHGEF4 AURKA BIRC5 BMI1 BRD4 BTF3 CAPRIN1 CAVIN1 CBX6 CCL2 CCNB1 CCT8 CDKN1A CELF1 CIT CKAP5 CPSF1 CPSF2 CPSF3 CPSF4 CTCF CYP1B1 DCLK1 DDX17 DDX3X DDX6 DHX57 DHX9 DNMT3B ECT2 EIF2S1 EIF3B EIF4A1 EIF4A3 EIF4E ENO1 ERH EZH2 FAM120A FASTKD2 FBXW7 FOXM1 FXR1 FXR2 GAPDH GDF1 H1-10 HNRNPDL HNRNPK HSP90AA1 IDH1 IGF1R IGF2BP3 IGFBP1 IGFBP3 ILF3 IMPDH2 INS-IGF2 ITGB1 ITLN1 KDR KHDRBS1 KHDRBS2 METTL13 METTL4 MMP12 MRPS34 MUCL1 NANOG NCOA6 NEIL3 NRAS NUCLEOLIN NUF2 NUFIP2 OBSL1 PHB1 PHGDH PRC1 PRLR PRRC2A PTCD1 PUM1 PUM2 RAE1 RBM39 RECQL4 RFC4 RPL13 RPL7A RPS16 RPS2 RPS3 RPS6 RPS9 RPSA RTRAF SKA3 SMAD3 SNRPE SRP14 SRSF3 SRSF7 STXBP5 SUPV3L1 TMPO TNPO3 TNRC6C TP73 TRIM25 TRUB2 TUBB TUBB3 UCHL1 UPF1 WASF2 WT1 XRCC6 YBX3 YWHAE YWHAQ ZC3H7B
Column: 12672_2025_2077_MOESM1_ESM.docx-7-Interacting_Proteins_9

Genes (125): ABCA1 ACTBL2 ACTG1 AFP AKAP10 AKIRIN2 AP2A1 AP2B1 ARPC1B ARPC4 BANF1 BRD7 BUB1 C4A CALM3 CBX8 CCDC8 CCK CENPF CHD3 CHMP4C CLEC14A CLTC CMTR1 CNTNAP1 COX6C CUL7 DBT DUX4 DYRK1A E2F1 EEF1D EGFR EIF3H EXO1 FOXK2 GRN GSN HECTD1 HECTD4 HEXIM1 HNRNPA3 HNRNPH2 IGF2BP3 IGFBP2 KCTD10 KIF2C LGALS3BP LHFPL6 LPP LRIG1 LRRK2 MAP1B MAPT MDH2 MSI1 MSI2 MVP MYL12B MYL6 MYO1C NACA NBEAL2 NEFL NEK4 NFX1 NME1 NR2C2 OTUD4 PBK PCIF1 PLEKHA4 PLEKHA7 POM121 POM121C POTEE PRDX1 RAB3GAP1 RBM45 RNF123 RPL10A RPL14 RPL18 RPL21 RPL22 RPL23 RPL30 RPL31 RPL8 RPLP2 RPS10 RPS11 RPS13 RPS18 RPS23 RPS29 RPS3A RPS4X RPS7 RPS8 SLC25A11 SLC25A16 SLC25A5 SND1 SOX2 SPRTN SRSF10 STMN3 TLE4 TMOD3 TNRC6B TOP2A TPX2 TRA2A TRIM28 TRIM31 TUBA1B TUBB2A USP11 USP14 WWOX YAP1 ZBTB18 ZC3H18 ZMYM1
Column: 12672_2025_2077_MOESM1_ESM.docx-7-Interacting_Proteins_10

Genes (126): ABCF1 AKR1B1 ARID3A AXL BAIAP2L1 BRCA1 BRCA2 BRIX1 C1QBP CCNA2 CCNB2 CCND1 CCNE1 CD8A CDC45 CDCA5 CDCA7 CDK2 CDK4 CDKN2A CERS6 CHEK1 CPEB1 CWH43 DCBLD2 DDX21 DGCR8 DLGAP5 DQX1 DROSHA DTL E2F7 EIF1AX EIF2AK2 EIF3C EWSR1 FAM151B FNDC3B GCSH GRSF1 GSK3B GSPT2 GTSF1 HAS2 HBE1 HELLS HIPK3 HNRNPAB HNRNPUL2 HSPE1-MOB4 IGF1 IGF2BP3 IGF2R KCNF1 KIF11 KIF4A KRAS LARP1B LARP6 LSM14A MAD2L1 MELK MKI67 MMUT MPHOSPH6 MRPL13 MRPL15 MRPL9 MRPS18B MRPS23 MTERF3 MYCN MYH14 NANOS1 NCAPG NCBP1 NEK2 NGRN NSUN2 OIP5 PABPC1L PAIP1 PCLAF PDCD6 PDGFC POU5F1 PSPC1 PTBP3 PTEN PTTG1 RBM14 RBM42 RBMS2 RDM1 RNF43 RPL11 RPS15 RPS17 RPUSD4 RRM2 RTCB SART3 SEC62 SERPINB8 SEZ6L SFPQ SLC2A1 SNAI1 SNRPA SNRPC SOCS2 SRP68 SRSF1 TIA1 TIAL1 TMBIM6 TRIP13 TRMT6 TRMT61A U2AF2 UBE2C UPF2 WDHD1 ZC3HAV1 ZNF217 ZNF746
Column: 12672_2025_2077_MOESM1_ESM.docx-7-Interacting_Proteins_11

Paper: PMC11910485
